Source: Rummagene, which extracts columns of genes from supplementary tables. Genes are given as human symbols even where the study used another organism, and not in the table's order.

Genes (1924): GPLD1, URAD, PRKD1, JAG1, ARHGAP26, BCAM, MACF1, TSACC, MAMSTR, SPRYD4, STN1, BCL2, JMJD1C, PPP5C, MEIOSIN, CLDN23, SKI, PRR14, ASL, SPATA2L, BANP, ABCA1, MBOAT7, STX2, INPP5F, TCIRG1, ERGIC1, RFX7, BMP10, NCF2, MYPN, TENT5A, GALNT4, PARP10, SRPX, ELL, TOR1B, GPR39, C12orf43, CBL, UAP1, SFTPD, SBNO2, SIRAL2, SETD2, SPINT1, COLEC11, F7, ZNF763, CMKLR1, SLC17A4, LHX3, SLC51A, ACAN, TBL1XR1, CD5L, RIN3, UBE2J1, ZC3H13, TESK2, NPTXR, TMCC2, SOX7, TFEB, POU2F3, SLC41A1, CACNA1S, BMP1, MAP1A, LMO1, TSPOAP1, PRR15L, PSD3, ADH4, SH2B3, GLS2, APOD, MEF2C, NUPR1, HORMAD2, GPR84, ARPC2, ASXL1, OASL, ATP6V0C, B3GNT8, ACKR1, DOK2, SEMA4B, MAPKAP1, UBASH3B, DNMT3A, CSPG4, LHFPL5, CFH, AKAP6, VAV3, TFCP2L1, IZUMO1, INHBC, KCNJ15, PLEK, ZNF768, DAPK2, GIMAP7, CILP2, MAU2, ACTN3, IFNAR1, CFHR2, ATRX, BCAS3, CST3, VPS13C, AKT1, REEP3, GCNT4, MPO, ECE1, IL7, KLF13, GP6, EIF2B4, KALRN, THRB, C4BPB, ADH5, KIRREL3, SERPINA7, NECTIN2, VARS1, RCOR1, FAM3B, EXO1, ITPK1, F10, AKNA, ST3GAL1, GPIHBP1, ATP2B1, SLC2A9, ZNF91, EFNA4, NPPB, TNFSF14, B4GALT1, FCRLA, HLA-DQA1, PKD2, MAML2, PLA2G12B, UNC5CL, EXOC3L2, B3GNT3, DYM, RSPO3, ARL15, BACE2, PML, UBR1, ADAMTS1, FBN1, GNPTAB, HSD17B6, PRRG2, MLXIP, RREB1, ST6GAL1, ITGA2, LMLN, FPR3, CEP41, BAZ1B, DNASE1L3, LGR4, TRPS1, RAPSN, ACAD8, MYH9, LY6G6C, MEF2D, IVD, SAMD4A, NRG1, ADGRG7, ELK3, CFTR, AHNAK, MADD, STXBP6, DR1, MRC1, SLC2A2, CTSS, DEPTOR, LARP4B, SYCP3, EGF, SLC23A2, GRHL1, NFIC, GOLGA3, SEMA6B, ITGAM, TSBP1, PCGF3, GALNT18, LGALS7, PSCA, SKIC2, LILRB2, FOSL2, POU2AF2, MSR1, STX7, SVEP1, QSOX2, PRDM16, TCF7L1, SCNN1G, UHRF2, ZDHHC18, USP43, GTF2H3, ABI2, SBF2, GSTT2B, LRRC61, CHMP1A, IL19, TTN, CSF1R, CLPS, ZNF641, GOLPH3L, TAP2, KIRREL2, CKAP5, RBBP5, MRPL35, ROGDI, ID4, IKZF1, SPECC1L, TSPAN8, ATXN7L1, TCTN3, ABCA5, FNDC3B, NOL8, SSC4D, CXCL17, TMIGD1, MYB, CHST13, AGT, TDRD5, GCC1, ATXN1, CHD1, BSN, RXRG, CYP3A7, CTLA4, RAPH1, APIP, BCL2A1, FUCA2, CFD, FCGRT, PLEKHG1, MSMB, CSF1, KIF11, INVS, SLC18A1, SLC26A1, MAX, SMIM10L3, GCSAML, FCHO1, PIK3C2B, PKD2L1, ABCF2, FADS1, SDC4, SLC25A37, TRIM29, ZFP36L1, IRS1, PIK3AP1, KANSL1, SLC36A1, MEP1B, NPHP3, KLHL18, HLA-G, CDKAL1, IDUA, FUT6, NOX4, RRM2, TRIM46, MAST3, ACCS, MSI2, ASGR1, STING1, HDLBP, NFIA, IL6, ZNF592, PNMT, CCDC97, HSF2, LIPA, CETP, KLK12, CACNA2D3, PBRM1, F5, LMF1, TNIP1, ICAM4, TSPAN9, ERLEC1, MARCHF2, ZBTB16, KAT8, MANBA, EXOC3L4, ADAM32, PINX1, PDE8A, ZNF366, SETBP1, ACP1, DSTN, KRTCAP2, GBF1, TREML2, NBEAL2, RRBP1, CSF3, SMR3B, ZBTB38, PSORS1C1, LGALS3, M6PR, AKR1C4, ARL17A, BAD, PRSS36, MERTK, RGS14, PNPLA3, DIAPH1, ERAP2, GCNT2, DTWD1, PARK7, KLB, SLCO1B1, TFAP2B, FAM227B, PPA1, FAM13A, TRPM7, IFIT2, SERPINE1, TNFRSF13C, MARCHF8, GPR160, CARD11, RASGEF1A, ASCC3, TRIM58, ALDH5A1, PHC2, VSIR, TXNDC11, SCD5, MAFF, CD6, TP63, B4GALNT2, SRGN, ZNF292, SCAF4, ADSS1, WSCD2, MC1R, AFF1, C11orf65, CPN1, TNF, SYMPK, ESRRG, CD300LG, SNX24, YJU2, ING1, NLRC5, LTBR, PLG, RNF225, SLCO1B3, PRICKLE3, ATF1, CHRDL1, ATF6B, SLC45A4, ATP7B, CLEC1A, GHR, LAMC1, RAB11FIP3, C3, SEC16A, MFAP1, C2orf69, LAMA4, ADAMTS4, CLEC4M, NCOR1, TRERF1, CCR6, NCR3, ZPBP2, NDUFAF6, MXD1, PXYLP1, EGFR, MTRFR, CD163L1, CARD10, ASZ1, HIVEP2, PGAP3, VPS13B, BCKDK, WDR72, CDKN2A, PLCL1, PROM1, IL38, FANCA, MAPT, TUBG1, IGF2R, XPO1, HSPG2, RTEL1, MS4A5, B3GAT1, KLHL31, CD68, CAND2, IL1R1, LILRB5, ABCA7, EMP3, RCL1, GPAM, QSOX1, SH3YL1, ADAMTS13, FBXO34, SRPX2, YWHAB, PCCB, FADS2, ITGA1, CTRB1, PANX1, NOA1, ZNF764, TLDC2, VEGFA, GCKR, ARB2A, ETV5, ARHGAP1, PLA2G15, ZHX3, FRMD5, DCAF5, COL25A1, BAK1, CSGALNACT1, UVRAG, DPY19L3, FNDC3A, TP53BP1, RABEP1, MTX1, KIR3DL1, SCAF11, R3HDM2, ZP3, SKIDA1, C2, SIGLEC5, CSTPP1, AK3, QSER1, ERLIN1, WHR1, IKZF4, HRG, GRB7, SSBP3, AGRP, LTA, MSL2, TEX11, SMARCB1, C8B, CDK6, SYTL5, DCPS, USP50, DCDC1, TLR3, CDK2AP1, IL18RAP, SLC17A2, GNPDA1, IQGAP1, NTSR1, FOXE1, GIPC2, HFE, ZNF219, TM4SF5, FBXO22, CCBE1, NOL4L, PGA3, SLC22A31, HLA-DMB, THADA, FRAT2, FKBP5, EDAR, TTC39B, ATXN2, DPP4, ADRB1, EPX, HPX, NSL1, RAD51B, SFTPA2, UBE2M, CEACAM6, RHBDL2, PEPD, MARK4, SLFN14, SPATA13, FKRP, NSMF, NUDT14, PGM5, LAMA5, PIGB, FAM114A2, ANKS6, WAC, ALDH2, PPARGC1A, IRF8, RENBP, PNLIPRP2, SHB, MCU, PZP, FLT3, TBX1, GNG10, OPRL1, ILRUN, PLIN4, AGER, FGGY, SLC12A4, CHKA, CABLES2, SPIC, APOA2, SLC25A21, HNF4A, CA4, PLCG2, PERP, XKR9, HSPA6, PHLDA3, BNIP1, ELN, TMEM131L, BANK1, ATP8B1, TBC1D5, PILRA, ZNF160, PTBP1, NF1, FKBPL, PI16, PFDN1, APOL3, SPPL2A, GMDS, COMT, NAB2, TAOK1, TNFSF13B, MYL3, EVI5, FGFR4, FCRL3, LRRC3C, C1S, PHLDB1, PSKH1, TMEM63B, CHST3, SEM1, ITIH2, ACOXL, SPATA33, VMO1, TNFSF13, ITGB5, TBC1D8, MAN1A2, KLKB1, LILRB4, CLEC4G, FLG, IL18R1, PCSK7, RPS6KB1, TSHZ2, MASP1, MASP2, SCGB1A1, CTCF, EYA1, PCSK9, ITIH1, ERGIC2, TERT, SCTR, NELFE, ARHGAP10, GP2, ACVR1B, ZSCAN2, PLSCR1, SIK3, ZNF443, GLP2R, CUX1, GORASP1, ST8SIA4, TRAF3, SLC7A11, FOLR3, SLC44A4, KLRC2, PIGR, S100A9, LNPEP, CFAP263, GALNT2, TP53, L3MBTL3, CAST, STC1, SLC2A4RG, CLC, HLA-B, EBF1, MAN1A1, OAS1, ABCA2, STAT4, RIC1, IKZF3, CELSR2, LY96, ZBTB7C, CCN3, LRP1, SPI1, NPEPPS, CLOCK, HHEX, PPCDC, HM13, CTF1, GCNT1, NLRP12, DACH2, CLU, TMC8, LYPD3, NPEPL1, SAMHD1, PRTN3, HLA-DQB1, AQP12A, NAT2, SRSF4, NTRK2, MLXIPL, PSRC1, IRF4, CHSY3, KLRC1, NDFIP1, CCND2, ITPKB, PRSS27, PMFBP1, NTN5, PEBP4, DPF3, NYNRIN, CDH1, FUT2, FBXW5, CCDC150, CDH13, OSGIN1, SIRPB1, GRIN2B, ST14, CLN3, PGS1, RUVBL2, ZBTB41, PLA2G12A, CYP26A1, F12, TGOLN2, GARIN1B, MTMR3, MLIP, ARID1A, PAX8, SIGMAR1, MCUB, ATP2C2, TIMP2, ROR2, SKAP2, UBE3C, CCL5, SMPDL3A, DIS3L2, ADAM17, NUP54, MYCBP, FBRSL1, CD40, RPAP2, STK35, ZBTB10, MME, CTSB, DHRS9, EYA4, FTCDNL1, VTN, BCL7B, KIAA0040, BORCS5, P4HA2, TCTN2, PSAP, YDJC, RAB38, FAM53B, KDM2A, MAST2, CFHR4, DOCK7, KIF27, ABHD6, LDLRAP1, SMR3A, ASGR2, CA12, APOE, CCL15, JAZF1, C4B, PPIL6, RCVRN, HPN, LMTK2, TOX, EIF2AK3, PTPRJ, DPY19L1, PLA2G6, CBFA2T3, SMAD3, PTPN14, IL2RA, GTF3C3, DNAJC13, ICOSLG, TIMP4, CDADC1, IL33R, CYP7A1, NPAS2, MMP14, ARID5B, MANEA, AIF1, OAF, CILP, GALNT3, ZNF837, NBEAL1, ZNF827, TRIT1, DNAJC16, NDUFAF8, ATF7IP2, UBE2L3, SLC35D1, PHC1, IFNAR2, ARIH2, FUT8, GFUS, LY6D, SBNO1, PPP1R14A, PLOD1, TBC1D24, BAG3, RAD18, COLEC12, SULT2A1, LGMN, C4A, CASR, GSE1, TNFSF12, BCL2L1, PLEKHO2, RP1, CCDC117, DPEP2NB, MYBPC3, SORCS2, CMIP, ANK1, PTPN22, PTPRR, TNFSF10, MECP2, GATAD2A, RFLNA, SLC10A2, FUT3, ACAD11, TRIM2, RPS6KA1, GPRC5A, HMGCR, CPS1, LIMA1, PRTFDC1, TC2N, ITGB8, CHD9, TACSTD2, PARP1, HPR, CXCR1, RAD23A, PEAR1, ENTREP3, RIGI, CCL21, TOX2, TAS2R14, VCAN, KIZ, NCOR2, ACSF3, CELF1, ADAM8, ANGPTL2, HNF1B, BEND3, KIR2DL4, TCF3, IL7R, SLC45A3, ANO5, PDILT, RDM1, SPRED2, DEFB1, HLA-DPB1, NEUROG3, ZC3H4, CYBRD1, SPIN2B, NIBAN3, TUBGCP4, MGAT1, PLCE1, CENPP, SPDYC, CFHR3, SAPCD1, P2RY2, CFB, NFKBIA, POU5F1, CGA, TCF12, ANGPTL4, PFKP, ERAP1, SLAMF7, GSDMA, ZNF497, MAML3, CDSN, A4GALT, THEM6, PLA2R1, PRSS53, SUOX, KLF8, MAN2B1, PADI2, IRF3, SIGLEC7, STRBP, GSDME, TMEM258, FAM117B, PDE12, PSMB8, FDFT1, JARID2, RIC8A, DKKL1, FARP2, ACVRL1, IGFBP3, TMPRSS6, SERPINA12, REEP1, CLEC12A, NRTN, KLF3, CSRNP1, TBL2, TLR1, BTC, LPP, NUS1, SUGP1, VWA7, AREG, HSD17B13, FBXO21, CPA2, WNT3, MICA, MALRD1, HORMAD1, RP1L1, NOP2, PDE3B, IFITM3, CENPW, SLC22A1, SOX6, LY75, NXPE3, BCL6, RNF19A, ART3, BRSK1, MICU1, PSORS1C2, HLA-C, PNKD, IL15, CYB5A, TM2D2, IFIH1, TYK2, JAK1, ATP6V0A2, MAP3K5, DYSF, PLEC, HDGF, KLF1, MBL2, HEMGN, POU2AF1, RARB, B3GNT7, PAX5, SERPING1, SPINT2, PCSK6, PDIA5, PROCR, ZFPM2, MCM6, TNFRSF10A, BLMH, ABCG5, SERPINA1, SIX1, ITGA4, COLEC10, SLC30A7, CLTA, ZCWPW1, IFT46, ZBTB39, FAM47E, PGAP6, SLC33A1, CASZ1, NIPSNAP2, SLC39A13, SLC22A5, SHBG, MCTP2, BAIAP2L1, CYP20A1, CCND3, GAL3ST2, APOF, BTN3A2, SLC46A1, LPL, CD276, SEC23A, NFATC1, PMF1, RPN1, XYLT1, ADAM10, PAK2, RERE, NOTCH4, PRKAG2, ADCY5, ZNF668, PROS1, TSPAN14, SPMIP7, HNF1A, JAM3, MGA, COL18A1, TMC4, CNTN2, UBE2K, EGLN3, IL1RN, CEP95, HNRNPAB, CD226, KSR1, MUC22, ATP5F1B, CTSH, COL28A1, MMP12, NT5E, BCKDHA, ATM, PRKCA, HMHB1, C1orf105, PSEN2, SOS2, PRDM15, TMEM64, B4GALNT3, CHPT1, TSKU, TNFSF8, CHAC2, BMAL1, LVRN, RAPGEF3, MUC5AC, SP6, PROSER2, VIPR2, RASIP1, PKN3, MYBPHL, ZFPM1, RAI14, ADAM22, RNLS, ZSWIM7, NOTCH2, CHN2, UBD, ACO1, P4HA1, TMEM150B, TMPRSS11E, SNX8, FUT9, PHF23, MS4A7, RNF5, MICAL3, ITGAX, GALNT6, CD82, RASGRP3, KIF9, MUC5B, PPBP, RBL2, SCGN, RIDA, SIRPA, ITGB2, ABO, MTF2, RNASET2, POLR2H, TLK2, CD36, PRRT3, MTMR11, RHBDF2, ODF1, SNX11, TFAM, UGT1A5, AKTIP, SAPCD2, CPOX, AMPD3, PLXNB2, PRDM11, EFEMP1, ABCC1, FN1, FAM222B, ADAR, DUS2, SEL1L, APOC3, POLR2A, GRAMD1B, ACADS, RBM6, FGB, PPARG, PGAP1, MMRN1, DDX39B, CPA1, DLG3, KDM4B, TEPSIN, ADGRE5, IDI2, ERP44, CHEK2, NT5DC2, CDK13, ZC2HC1A, TSEN2, SP1, ETS1, DIPK1A, DHX38, ABCA6, ACE, FEZ2, FCGR2B, STX17, CLPTM1L, GGT1, TET2, SLC17A3, ARHGAP40, MCL1, ZG16B, VMP1, NPHS1, ATP8B4, H2AZ2, FCER2, HKDC1, ADAM33, SNN, PM20D1, TXNDC5, IFITM2, FXR2, DOK7, NSMAF, COL4A1, CBX1, TMEM176B, CHRNA9, PF4, F13B, SOX5, DAGLB, MGAT5, CEBPE, DDX28, FAM227A, RAB3IL1, ICAM3, SMG6, RAB2A, AHI1, ZNF652, HLX, PID1, UMOD, FOXP1, GFI1B, ZFP90, SRCAP, ASB3, PSG1, SCARA5, SHLD1, ZBTB20, SPON1, APOBR, CREB5, STXBP5, CRELD2, SUMF1, NEDD4, ELL2, TIMD4, LEPR, ELF5, MIA2, PAFAH1B2, SLC22A4, TXNRD2, NOD1, ECM1, SYTL4, RHD, STAB2, TNFRSF13B, IGFBP7, CD109, MED1, CALU, ACTRT3, GSTA2, DVL2, MAN1C1, NEU1, ZNF268, RTL9, ERBB3, IFNGR2, LMAN2, ZBTB7B, NAGPA, ALDH1A2, IFT20, C19orf33, DNM3, SUFU, ABCC6, TNXB, JADE2, SPPL3, ELF1, GKAP1, NMI, LRRC37A, H2BC3, EPHA4, ZRANB3, CHST1, ZC3H11B, SCPEP1, FTO, TMEM106B, CD99L2, ZNF282, KRT5, VSIG10, ITIH4, SEPTIN2, PLVAP, RAC1, UMPS, FAS, TMEM37, RUNX1, GAREM1, CALCOCO2, DCN, MIER1, MUC1, TENT5B, A2M, HRURF, CXCR2, CHPF2, ATP4A, TEX101, FGA, CHSY1, STAT6, KIF3C, ZEB1, IGF2BP2, TAB1, SLC31A2, LRIG1, WWOX, PSMD3, AP4E1, GPCPD1, CPNE5, NDUFS2, EXOC2, EBI3, NUP88, DSP, ULK4, SLC39A4, CDK10, LMOD1, VRK2, USP3, A1BG, VGLL4, CCDC152, MTARC1, CTSD, FUCA1, C10orf71, CR1, CSGALNACT2, ZGPAT, FRMPD2, RNF168, GSTM1, SLC34A1, IFIT5, MARCHF3, CEP112, APOB, PBX2, SPATA45, TNFRSF11A, BCL7C, RABGAP1, FOXO1, CARMIL1, OMG, TBC1D16, LYSET, DGKQ, MUC2, IRF1, HMCN2, MYRF, ALPK3, SEC16B, ERAL1, NIBAN1, EPS15L1, TBX21, OMD, GPRC5C, DMBT1, NFE2, SLC30A5, NFATC3, FZR1, TENT5C, GRHL2, NSF, EBPL, LIAS, IL6R, ARHGEF26, MAN2B2, DCTN3, ACTL6B, PADI4, ZNF69, SHROOM3, CTRB2, GPNMB, KIT, UQCC5, TF, RUNX2, SLC22A7, LSP1, FAM117A, PXK, AQP12B, SMIM20, PLAGL1, ATP7A, TPSB2, LAMC2, TMEM87B, LRRC37A2, SNX2, RARS2, FCGR3B, FUT1, TSPAN33, ARID3C, HYAL3, CPN2, GLIS3, XYLT2, SLFN12L, FLI1, FKBP2, TGFBI, ERN1, ABCA8, COPZ1, RAB5B, DPEP2, MFSD1, GYPA, GAS6, PRPF4, ACSL5, POC1B, MAN2A1, GSK3B, MDM4, ESR1, HBS1L, NOTCH1, STARD5, NINL, HSPBP1, KNG1, ITGA11, CTSW, EHD3, LTBP3, BCAT1, SEC24D, DPP7, ZNF398, AXDND1, CAPN2, PDE10A, NINJ1, VASN, SCAF8, SERTAD2, PPL, SGF29, STARD3NL, BUD13, CKAP2L, PSME1, SREBF2, QKI, HK1, PCDH12, DAB2, FZD9, FAF1, SLC22A3, SUPT3H, CX3CR1, ZNF521, MFSD6, LIPG, MED24, DMGDH, BRD3, ATG5, FCN3, TLE4, NYAP1, SFTPB, AKIRIN2, ALS2, DACH1, FCGR3A, DNMT3B, LDB2, PRKAG3, KMT5A, NR1H4, SLC44A2, HLA-DRB1, ADRB2, FLT3LG, WIPI1, GALNT10, ATXN7, RHCE, DFFA, LST1, CDH23, COPG2, CUX2, MS4A4A, NVL, NAAA, ZNF664, FEN1, GFI1, ABI3BP, TSPYL1, MS4A6A, MLF1, GSTA5, DSE, SUSD3, GOT2, AXL, BICC1, SEC11A, SCARB2, WDR81, SERPINA5, PSMC3, MICOS10, RNPEPL1, NCOA2, FXYD5, SCHIP1, TECPR1, CCT3, COG5, CFI, EFNA1, TM6SF2, SHLD2, PRR12, SLC7A6, KLF2, TMPRSS2, CMKLR2, TCN1, APOH, PIK3R3, SERPINA9, HDGFL2, FGL1, ST3GAL4, FCHO2, SULF2, SMARCD3, KDELR2, FCGR2A, PNPLA7, SYN2, DMTN, GYG1, RASA2, LRRK2, ARHGAP24, B3GALT5, IL27, SPAG1, UGT1A1, WBP4, UTF1, AXIN1, ZNF799, NID1, ZBTB17, ZCCHC24, MEPE, NFKB1, SPATA9, NCAM1, S100A13, USP1, ECRG4, PDE3A, PTPRH, FCRL1, FAP, CNTN5, PODXL2, SLC39A11, EHMT2, MSTO1, LAMC3, LCMT2, PIGC, EFCAB13, PLA2G2A, CCDC12, SLC39A8, PPP2R3A, KPNB1, CCR1, NCOA6, POLE2, PTPN7, TMEM151B, SIAH1, CNGA4, CYP2A6, PPP1R14B, SLC31A1, SCARB1, GIGYF2, RFX2, UGT2B17, AP1B1, TMEM120B, TUBD1, CFAP119, TMEM165, SERPINE2, TPPP, VWF, FBXL20, NR5A2, NBL1, CLNK, MIEF1, FURIN, SLC35A1, SV2A, IFI30, MYPOP, CACNG1, CLEC16A, KDF1, FAM114A1, PTGES3, SIK2, CHST9, LPA, RBPMS2, C4BPA, SORBS2, SNX13, ACKR2, BTN1A1, TLCD2, GPR35, HERPUD2, HTD2, MUC12, NAGA, PLXDC2, REST, CRIPTO3, TSPAN32, NEB, STAB1, GMIP, GLMN, GOLIM4, ZSWIM6, ZSCAN21, MMP7, CIITA, MAGIX, HMGA2, MFHAS1, KHK, APOM, NIPAL1, PHF20L1, CCDC170, FGF10, BACH2, SLC50A1, HLA-A, FBXL19, ORM2, ENPEP, DLG4, DSTYK, PTEN, DCBLD2, CREBL2, TCEA3, BTN2A1, GRK5, SPON2, ZMIZ1, IRAG2, SERPINA4, FRK, RAD50, A1CF, IL13RA1, LIN54, NRBF2, CLCN5, KLK3, GJA4, TBKBP1, ADAMTSL1, DNAAF2, TCHH, AGBL2, GSDMB, CCDC62, PTPRF, RABGEF1, DDB2, ACSM6, NCR3LG1, TACR2, IL15RA, ZFHX3, PDGFRB, KLK14, IRF5, ARHGAP42, VAMP8, SLC27A5, TNFRSF9, SIDT2, SMARCA4, USP34, TSPAN15, COL6A2, ARCN1, FNTB, KIR2DS4, PRMT6, USP7, SLC38A10, ITPR2, PLTP, ITM2C, PAM, SDC3, ZNF467, HYOU1, RPL36AL, SHARPIN, PCMT1, DPEP1, CHD7, S100Z, ZNF800, ADGB, PDE4A, CPA3, MGAT3, RGS12, SORT1, LAYN, LBP, HGFAC, GALC, HLA-DPA1, C3AR1, KCNN4, METAP1, SOD3, NPHS2, TNPO1, PDX1, RHCG, PDHB, C1QTNF1, CLDN1, COMP, SP7, LRRC36, ESAM, SLC35D2, PLAUR, NELL1, TIGD7, SIGLEC1, BCL2L15, MECOM, ZNF804B, YAP1, EPHA1, ABHD12, SUCO, USP28, ARNT, SUGCT, GOSR2, ENPP4, CACNB2, WWTR1, C1GALT1, HLA-DRA, CYP8B1, SYNPO2, TXNL4B, STX1B, OSMR, CSF3R, PRR5L, DRAM1, FAM171A2, LRMDA, DNAJC17, SLC24A3, GREB1, GAB2, CLPSL1, EHBP1, GLT1D1, SCGB1C1, NCAN, DAAM1, STRN4, LGR6, RFX6, FMN2, HEPHL1, CD163, SPIRE2, RMDN3, CCDC18, BCL11A, ZFP36L2, ZNF628, ARSG, APOC1, PRDX1, MRPL28, PLCL2, PDCL2, ANGPTL8, NRIP1, METTL25B, COL6A3, INSR, NUCB2, AGRN, ZFP1, HSD3B7, BRD2, AFF3, UGT1A4, GAL3ST4, ORM1, ERG, INPP5D, SLC15A3, IRF2BP1, TLR10, RUNX3, CATSPER2, AHSG, VSIG4, REPS1, GC, ADH1B, QTGAL, SORBS1, ZNF609, MITF, RNASE1, PON1, PLIN3, DLG5, HBEGF, ADAM9, PVR, FUT7, ITIH3, NEIL2, RPS21, ST3GAL6, KCNK6, MMP13, ARHGEF3, CPA5, RAP2C, NXPE1, ST3GAL3, BET1L, PDE8B, FES, IGF1R, C7, SLC8A3, GINS1, GNB1L, FAR2, COBLL1, TCF19, ZBTB25
Column: 44320_2025_158_MOESM13_ESM.xlsx-EV12-Annotation_2

Genes (84): PTPN22, TNIP1, ACOXL, NRG1, EDAR, SPATA13, FCGR2A, PDILT, SUGCT, SEMA4B, PPARG, COL6A2, TNFRSF11A, UBE3C, RAD51B, TMEM106B, ITGAM, BANK1, CYP3A7, ZBTB38, SMARCA4, SOS2, TERT, FTO, NAB2, SLC10A2, IL33R, GLIS3, NOTCH2, FLT3, TMPRSS6, PLCG2, PLCL1, NDFIP1, EXOC3L4, MANBA, CTLA4, ZFPM2, CPS1, GFI1, PNPLA3, SOX5, FBRSL1, LSP1, PRKAG2, TCF3, TYK2, TRPS1, TP53, ERLIN1, DNASE1L3, RAD50, ZC3H4, ITPK1, FLG, WSCD2, FAM53B, NDUFAF6, CASZ1, INSR, MTARC1, HNF4A, VAV3, NCF2, MECOM, PRDM11, USP50, MSMB, SCARB1, NFATC1, MUC5B, NFIA, ZNF799, LRMDA, CALCOCO2, NBEAL1, ANGPTL4, ZNF827, ABO, FAM13A, DSP, IL6R, SERPINA1, RARB
Column: 44320_2025_158_MOESM14_ESM.xlsx-EV13-Gene_annotation_pQTL

Paper: PMC12672695 (part 2 of 3)
